Gene lists read by software from the paper's tables and supplementary files (Rummagene). Names were converted to human gene symbols, whatever the organism studied; row order is not kept.

Genes (51): ADA2, AK1, AP1S3, APOA2, ATP6AP1, C8G, CCBE1, CD79B, CDIN1, CFP, COL1A1, CSTA, CTC1, DNMT3B, EPB42, F10, F5, FAS, FGA, FOXN1, GATA2, GBA1, GLA, GPX1, HELLS, IFNGR1, IL18, ITGB2, KCNN4, LAT, LYST, MPO, MTRR, MYH9, NCSTN, NSMCE3, PEPD, PKLR, PSMB9, RB1, RBCK1, SCN1A, SLC46A1, SMARCAL1, SRC, STIM1, TFPI, TIRAP, TP53, VWF, YARS2
Column: 13039_2021_571_MOESM1_ESM.docx-0-ABCC6
Caption: for a panel of genes associated with primary immunodeficiencies and hematological defects was applied [**1**]  Additional file 1: Table S1. The panel used in the study, including genes whose defects lead to primary immunodeficiencies and hematological disorders

Genes (55): ADA, AK2, APOC2, C1QA, C4A, C9, CD19, CD81, CFTR, COL7A1, COX4I2, CTLA4, DCLRE1B, F11, F7, FASLG, FGB, FOXP3, GJA1, GJB3, GLRX5, GSR, HK1, IFNGR2, IKBKG, IL18RAP, IRF7, ITGB3, KDM6A, KIF23, LYZ, MRE11, MYO5B, MYSM1, NLRP1, NT5C3A, PGK1, PLA2G4A, POLA1, PROC, RBM8A, RECQL4, RIPK1, RORC, RPSA, SERPINA10, SERPINC1, SLC4A1, SMARCD2, SRP54, TBK1, TLR3, TPM4, UROS, WAS
Column: 13039_2021_571_MOESM1_ESM.docx-0-ABCB7

Genes (54): ALAS2, APOC3, BACH2, BMPR2, C1QB, C4B, CARD11, CARMIL2, CFD, CR2, CTPS1, DCLRE1C, EPO, F12, F8, FAT4, FGG, FPR1, GCLC, GJB4, GNE, GSS, HABP2, HMOX1, IL7R, IRF8, KDSR, KLKB1, LIG1, MECOM, MS4A1, NBAS, NFAT5, NLRP12, PGM3, PLAT, POLE, PROS1, PTEN, RELB, RET, SERPIND1, SLC19A2, SNX10, SRP72, STN1, TBX1, TFRC, TMC6, TRAF6, TUBB1, USB1, WDR1, ZBTB24
Column: 13039_2021_571_MOESM1_ESM.docx-0-ABCG5

Genes (52): ADAMTS13, ALDOA, APOL1, BPGM, BRAF, C1QC, C5, CD247, CD46, CDAN1, CHST14, CTSC, CXCR2, DHFR, ERAP2, F13A1, F9, FCGR2C, FLG, FYB1, GP1BA, GUCY2C, HBD, HRG, ITM2B, KLF1, KNG1, KRT1, MAGT1, NBEAL2, NFKB1, NLRP3, OSTM1, PARN, PLAU, POLE2, PTPN11, RAG1, RUNX1, SEC23B, SERPINE1, SLC25A38, SLFN14, STX11, TBXA2R, TMC8, TNFRSF4, TRAF3, TYK2, USP18, WIPF1, ZMIZ1
Column: 13039_2021_571_MOESM1_ESM.docx-0-ABCG8

Genes (57): ADAR, AMN, ARPC1B, BCL11B, C1R, C6, CALR, CARD9, CD55, CDC42, CSF2RA, CXCR4, ELANE, F13B, FAAP24, FANCG, FCGR3A, FLI1, G6PC3, GFI1, GP1BB, HAX1, HBG1, HYOU1, IGLL1, IL12RB1, IRAK1, ISG15, JAGN1, KMT2A, KRT10, LMAN1, MRTFA, MSN, NBN, NFKB2, OTULIN, PIEZO1, POMP, PSENEN, PTPN22, RAG2, RFX5, RNASEH2A, RPL18, SAMD9, SERPINF2, SLC35C1, SP110, STAT2, STXBP2, TBXAS1, THBD, TLR2, TRAF3IP2, VIPAS39, WRAP53
Column: 13039_2021_571_MOESM1_ESM.docx-0-ACD

Genes (58): ADAR, ANK1, ASXL1, C1S, C7, CARMIL2, CD59, CDCA7, CFHR2, CLCN7, CSF2RB, CYBA, DIAPH1, DNAJC21, ERCC6L2, F2, FCN3, FLNA, G6PD, GFI1B, GP6, HBA1, HBG2, HOXA11, ICOS, IL17F, IRAK4, ITCH, JAK1, KMT2D, MAP3K14, MASTL, MTHFD1, NCF1, NFKBIA, NOP10, P2RY12, PIGA, PKLR, PLEKHM1, PRF1, PSMA3, PTPRC, RANBP2, RNASEH2B, RPL35, SAMD9L, SERPING1, SLC37A4, SMAD1, STAT3, TAP1, THPO, TLR5, TMPRSS6, TNFSF11, UNC119, VKORC1
Column: 13039_2021_571_MOESM1_ESM.docx-0-ACP5

Genes (60): ANKRD26, BLNK, C2, C8A, CASP10, CD3D, CEBPA, CFHR4, CFHR5, CLPB, CSF3R, CYBB, DNASE1L3, ENO1, EPCAM, ERCC2, ETV6, F2R, FANCL, FERMT1, FOXC1, GGCX, GP9, HBA2, HRAS, HTRA2, IFIH1, IKBKB, IL17RA, IL2RA, IRF2BP2, ITGA2B, JAK3, KRAS, LRBA, MASP2, MPIG6B, MRE11, NCF2, NHEJ1, NOTCH3, PLG, PRKACG, PSMB4, RASGRP1, RNASEH2C, SAMHD1, SGPL1, SLC37A4, SLC39A4, SMAD4, SPTA1, TCIRG1, TICAM1, TMEM50B, TNFAIP3, TNFSF12, TRNT1, UNC13D, VPS13B
Column: 13039_2021_571_MOESM1_ESM.docx-0-ACTB

Genes (63): AIRE, ANO6, APOA1, ATM, BLK, C8B, CASP8, CD79A, CEBPE, COPA, CST3, CYCS, DNASE2, EPB41, ERCC3, EXTL3, F3, FANCM, FERMT3, FOXC2, FUT2, GATA1, GINS1, GPI, HBB, ICOSLG, IFNAR2, IKZF1, IL17RC, IL2RG, IRF3, ITGA2, ITGAM, KCNK3, LAMTOR2, LRRC8A, MCFD2, MPL, MTR, MYD88, NCF4, NHP2, NRAS, PARN, PIK3R1, PMS2, PRKCD, PSMB8, PUS1, RAC2, RASGRP2, RHAG, RNF168, SBDS, SLC45A2, SMAD9, SPTB, TCN2, TF, TNFRSF11A, TNFSF15, TPI1, UNC93B1
Column: 13039_2021_571_MOESM1_ESM.docx-0-ACTN1

Paper: PMC8591925
